Paper: PMC9254903
Gene lists read by software from the paper's tables and supplementary files (Rummagene). Names were converted to human gene symbols, whatever the organism studied; row order is not kept.

Column: CTM2-12-e953-s013.xlsx-Supplementary_Table_3-Supplementary_Table_3_Pan-cancer_level_G-score_of_ATPCRs_that_recurrently_gained_or_lost_in_at_least_one_cancer_types
Caption: found with deleted events in at least five cancer types (Figure 1A and Table **S3**)  Table S3 Pan‐cancer level G‐score of ATPCRs that recurrently gained or lost in at least  Click here for additional data file
Genes (32): ACTB CHD9 HELLS RAD54L ACTR5 RAD54B EP400 TTF2 CHD5 CHD3 BTAF1 ACTL6A CHD6 ERCC6L2 ZRANB3 SMARCA5 RAD54L2 SHPRH ACTL6B CHD4 SMARCAD1 CHD1 INO80 ACTR8 HLTF CHD1L SMARCA4 CHD7 SRCAP CHD8 CHD2 SMARCAL1

Column: CTM2-12-e953-s013.xlsx-Supplementary_Table_3-Unnamed_1
Genes (29): SMARCA2 ACTR8 ACTL6B RAD54L ZRANB3 EP400 CHD5 RAD54B CHD1L CHD7 SMARCAL1 CHD3 ACTL6A SRCAP CHD6 SHPRH CHD8 CHD1 ACTB CHD2 ERCC6L2 SMARCA1 SMARCA4 RAD54L2 TTF2 ACTR5 CHD4 CHD9 INO80

Column: CTM2-12-e953-s001.xlsx-Supplementary_Data_11-Supplementary_Data_11_Summary_of_the_PCO-score_of_the_ATPCRs_across_all_cancer_types; CTM2-12-e953-s001.xlsx-Supplementary_Data_11-Unnamed_1; CTM2-12-e953-s002.xlsx-Supplementary_Data_12-Supplementary_Data_12_Summary_of_the_CS-score_of_the_ATPCRs_in_a_given_cancer_type; CTM2-12-e953-s002.xlsx-Supplementary_Data_12-Unnamed_1; CTM2-12-e953-s010.xlsx-Supplementary_Table_2-Supplementary_Table_2_Summary_of_the_ATPCRs_located_in_the_recurrent_focal_SCNAs_identified_by_GISTIC_in_each_cancer_type; and 8 more
Caption: with the overall survival (OS) of 15 different cancer types (Figure 2B and Table **S11**)  Table S11 Summary of the PCO‐score of the ATPCRs across all cancer  Click here for additional data file
Genes (37): ATRX EP400 SHPRH CHD5 ERCC6 CHD1L CHD7 CHD3 HELLS SMARCA5 SMARCAD1 CHD1 ERCC6L2 CHD9 ACTB CHD6 ZRANB3 INO80 ERCC6L ACTL6B ACTL6A BTAF1 HLTF ACTR8 RAD54L2 SRCAP RAD54L ACTR5 RAD54B SMARCAL1 SMARCA1 SMARCA4 SMARCA2 CHD8 CHD2 CHD4 TTF2

Column: CTM2-12-e953-s003.xlsx-Supplementary_Table_6-Unnamed_3
Caption: identified 195 fusion transcripts involving 37 ATPCRs in 30 of 32 cancer types (Table **S6**)  Table S6 List of the transcript fusions of the ATPCRs in each cancer type  Click here for additional data file
Genes (94): USP7 SMARCAD1 URI1 CAPN2 MIB1 OSTF1 DRAM2 CDH17 VAMP1 DLD SHPRH TRIQK ADAM15 LRP5 TOX ENOX2 SUPT16H SFTPC SLC1A1 TBC1D9 RAD54L2 ZNF821 CHD1 CHD2 STK35 NDEL1 CHD1L LTF NUP43 DDR2 FUS OCEL1 TANC2 ACTL6A TCF7L2 ATP9B RFX3 SRCAP MAN1A2 HELLS S100P PSPC1 GPM6B AKAP13 CHDH MREG HLTF EEF2 CAPNS1 SLC25A42 CHD3 CHD6 FAM222B MSRB3 ACSL3 PDLIM5 CYP2C18 LDLR RAD54B DNAJC17 SMARCA1 PCMTD2 CHD9 SERPING1 SMARCA4 ZBTB5 REPS2 MAP4 GPX3 COL22A1 ACTR5 ATRX HNRNPC TP53 CHD8 ZHX3 SMARCA2 EP400 RACK1 ATP2A2 TMBIM4 BTAF1 INO80 FAAH PDSS2 FOXO3 TNFRSF1A S100A2 CHD4 CHD7 SDC3 ZRANB3 YEATS4 ACTB

Column: CTM2-12-e953-s003.xlsx-Supplementary_Table_6-Unnamed_4
Genes (129): MATN2 ERC2 EXD1 TMEM163 INO80 THSD4 CHRNB4 HOGA1 ZNF880 HELLS LCE1A SLC44A2 RPS4Y1 SELENOP RAD51C TOX4 PTPRR TM4SF4 DMRT1 TBC1D12 BEND2 CHD3 AHSG SPG7 CSE1L CHD2 CRACD ATP9A ATRX CARM1 TOX WWTR1 CELA3A EFCAB11 SMARCA2 TACC1 PMP2 RACK1 DLC1 SLC25A26 RNF216 TG CNBD2 ABCB7 ABHD12 ASPH COL17A1 ZNF304 MYH7B SHPRH RAD54B ARHGEF9 HLTF SMARCA4 TSHZ2 SMARCA5 AP1S1 ACTR8 LPAR4 DTX1 HOMER2 DOCK6 ALG3 SAFB CTNNBL1 SLCO6A1 LCT IMPG1 DNM2 RPRD1B YWHAE SDHC TCF7L2 SNTB2 CDC5L TMPRSS12 MTOR EMID1 CHD8 CRACR2A RGMB MCUR1 FAT3 DPYSL5 TTF2 RAB2A NDUFS5 SMARCA1 WFDC11 DNAAF4 C19orf38 RAD51B NSD3 CPM MAGT1 SMARCAD1 CHD1 ALG13 CHD9 PRKCA SMARCAL1 EP400 KDM4B ACTR5 ICAM1 EML2 GRID2 ACSBG1 GSE1 CHD4 RCL1 RAB2B SPEN PKIB DHX58 CHD6 RAD54L BCL2 ZC2HC1A SFSWAP CLEC9A CHD1L MIX23 HLA-DQB1 CHD7 PTPRT KAT6A KSR1 NOP53

Column: CTM2-12-e953-s010.xlsx-Supplementary_Table_2-Unnamed_1
Caption: 37 ATPCRs were located in peak regions of at least one cancer type (Table **S2**)  Table S2 Summary of the ATPCRs located in the recurrent focal SCNAs identified  Click here for additional data file
Genes (34): CHD4 CHD9 SMARCA2 CHD1L ERCC6L2 CHD3 CHD6 SMARCA4 CHD2 RAD54L2 INO80 EP400 ZRANB3 HLTF ACTR8 CHD1 ERCC6 CHD8 SMARCAD1 CHD7 ACTL6A SMARCAL1 RAD54B SRCAP ACTB SMARCA5 BTAF1 SHPRH HELLS ACTR5 ACTL6B CHD5 RAD54L TTF2

Column: CTM2-12-e953-s009.xlsx-Supplementary_Table_8-Supplementary_Table_8_Summary_of_differently_expressed_ATPCR_genes_in_each_cancer_type; CTM2-12-e953-s009.xlsx-Supplementary_Table_8-Unnamed_1
Caption: 3, HLTF (n = 3), and ACTR5 (n = 3) (Figure 2A and Table **S8**)  Table S8 Summary of differently expressed ATPCR genes in each cancer type  Click here for additional data file
Genes (18): RAD54L SMARCA2 CHD8 HLTF TTF2 SRCAP SMARCAL1 INO80 CHD7 SMARCAD1 ACTL6A HELLS SMARCA5 ACTR8 ACTR5 EP400 CHD3 SMARCA4
